Paper: PMC9417130
Source: Rummagene, which extracts columns of genes from supplementary tables. Genes are given as human symbols even where the study used another organism, and not in the table's order.

Column: jiab518_suppl_supplementary_table_s4.xlsx-Sheet1-Unnamed_2
Caption: would reduce this interval to 16 days (9–37 days) (Figure 5A and 5B, and **Supplementary Table 4**)  Click here for additional data file
Genes (8): GJA8 ANG KAT2B CKAP5 SNRPB TCFL5 GTF2IRD1 KAT6A
